Paper: PMC6525478
Source: Rummagene, which extracts columns of genes from supplementary tables. Genes are given as human symbols even where the study used another organism, and not in the table's order.

Column: pnas.1821306116.sd01.xlsx-MS_DE_genes-Unnamed_1
Genes (1585): AADAT, ABCA2, ABCB6, ABCC1, ABCC3, ABCC6, ABHD17B, ABHD3, ABHD4, ABHD6, ABHD8, ABLIM1, ABTB2, ACER3, ACP7, ACTN1, ACTN2, ACTRT3, ACY3, ADA, ADAM8, ADAMTS12, ADAMTS14, ADAMTS2, ADAMTS4, ADAMTSL4, ADAP1, ADARB2, ADCK1, ADCY10, ADCY2, ADGRE5, ADH1B, ADO, ADORA1, ADRB1, AEBP1, AFMID, AGAP1, AGFG2, AGPAT2, AGPAT4, AGPS, AGTPBP1, AHCYL1, AHDC1, AHNAK, AHNAK2, AHSA1, AIF1L, AJAP1, AK4, AK5, AKAP12, AKAP13, AKAP19, AKR1C1, AKR1C3, ALCAM, ALDH1A2, ALDH1A3, ALDH1L1, ALPK1, AMER2, AMIGO2, AMOTL2, AMZ1, ANGPTL2, ANK3, ANKRD13A, ANKRD18A, ANKRD37, ANKRD40, ANKRD65, ANKS1B, ANKS6, ANLN, ANO4, ANO6, ANO9, ANXA1, ANXA11, ANXA13, ANXA2, ANXA9, AOX1, APBA2, APBB1, APBB2, APLNR, APLP1, APOC1, APOL4, APOL6, AQP6, AR, ARHGAP22, ARHGAP33, ARHGAP39, ARHGEF10L, ARHGEF16, ARHGEF26, ARHGEF37, ARLN, ARMC12, ARSI, ARSJ, ASB1, ASCL1, ASCL2, ASGR1, ASIC1, ASPA, ASPHD1, ATF3, ATG3, ATG4C, ATOH8, ATP10B, ATP11A, ATP1B2, ATP8A1, ATXN1L, AZIN2, B3GAT1, BACE1, BAG3, BBOX1, BCAN, BCAR3, BCAS1, BCHE, BCL6, BMAL1, BMF, BMP2K, BMP7, BNC2, BOC, BST2, BTBD16, BTBD19, C10orf105, C10orf90, C11orf24, C12orf76, C17orf107, C18orf54, C19orf47, C1QA, C1R, C1RL, C1S, C21orf91, C22orf23, C2CD4A, C2CD4D, C3, C4A, C4orf50, C5AR1, C6, C7, CA12, CA14, CA2, CA4, CAB39L, CABLES1, CACHD1, CACYBP, CADM2, CADM4, CALHM6, CAMK2D, CAPN13, CAPN3, CAPN9, CAPS, CARF, CARMIL1, CARMIL2, CARNS1, CASP1, CASP4, CASP7, CASZ1, CBARP, CBR1, CCDC102B, CCDC122, CCDC13, CCDC150, CCDC152, CCDC28A, CCDC34, CCDC6, CCDC81, CCDC85A, CCNB3, CCND1, CCNE2, CCNO, CD163, CD163L1, CD248, CD300LF, CD44, CD59, CD68, CD7, CD79A, CD82, CDC42BPA, CDC42EP1, CDC42EP2, CDC42EP4, CDCP1, CDH1, CDH19, CDK18, CDK19, CDK6, CDKN1A, CDKN1C, CDKN2A, CDKN2B, CDR2L, CEBPB, CEBPD, CEBPG, CEL, CELF2, CELF4, CELSR2, CENPB, CEP170, CEP192, CEP72, CERCAM, CERS6, CFAP299, CFD, CFI, CFL2, CFTR, CGAS, CGNL1, CHAC1, CHADL, CHD1L, CHI3L1, CHI3L2, CHMP2B, CHORDC1, CHP2, CHPF2, CHPT1, CHRNA4, CHST15, CHURC1-FNTB, CIMAP1B, CIMAP3, CIRBP, CISH, CITED1, CKMT2, CKS2, CLASP2, CLCF1, CLCN4, CLDN11, CLDN12, CLDN7, CLDND1, CLEC5A, CLEC9A, CLIC2, CLMN, CLN8, CLU, CMTM5, CNDP1, CNKSR2, CNMD, CNN3, CNP, CNTFR, CNTN2, CNTNAP2, CNTNAP4, COBL, COL16A1, COL1A2, COL20A1, COL24A1, COL4A1, COL4A5, COL8A1, COL8A2, COL9A1, COL9A2, COL9A3, CORIN, CORO2B, CORO7, COX19, COX4I2, CP, CPA2, CPNE2, CPNE7, CPOX, CPPED1, CPS1, CREB5, CRELD1, CRYBG3, CSDC2, CSPG5, CTNNA3, CTSB, CTSC, CTSD, CTSS, CTSV, CTSZ, CTTNBP2, CUEDC1, CXADR, CXCL14, CXCR4, CYB5R2, CYP1B1, CYP2J2, CYP4B1, CYP51A1, CYP7B1, CYTH1, DAAM1, DAAM2, DAB2, DACT3, DAPK2, DBN1, DBNDD2, DCAKD, DDHD2, DDIT4, DDIT4L, DEDD2, DENND11, DENND2B, DENND2D, DENND5A, DEPDC7, DEPTOR, DERL3, DES, DHCR24, DHCR7, DHFR2, DHRS3, DIMT1, DIO2, DIP2B, DIPK1C, DIXDC1, DLG2, DLG4, DMBT1, DMRT2, DNAAF19, DNAH17, DNAJA1, DNAJB1, DNAJB4, DNAJB7, DNAJC6, DOCK1, DOCK10, DOCK3, DOCK5, DOCK7, DOHH, DOK2, DPYSL4, DPYSL5, DRC1, DSC2, DSCAML1, DSEL, DTNA, DTNB, DTX3L, DTX4, DUSP2, DUSP4, DYNC1LI2, DYSF, E2F1, EDIL3, EDN3, EEPD1, EFEMP1, EFHD1, EFNA1, EFS, EGF, EID3, ELAPOR2, ELK1, ELMO1, ELOVL1, ELOVL6, EMILIN1, EML1, EML2, EMP1, EMP3, ENOPH1, ENOSF1, ENPP2, ENPP4, ENPP6, ENTPD5, EPCAM, EPCIP, EPHB2, EPHB6, EPM2A, EPN2, EPS8L1, EPS8L2, ERBB3, ERLN, ERMN, ERMP1, ERN1, ETV4, ETV6, EVC2, EVI2A, EVI5L, EYA2, EYA4, F5, FA2H, FAAH, FAM107B, FAM124A, FAM131B, FAM131C, FAM13A, FAM13C, FAM153A, FAM171A1, FAM171A2, FAM177A1, FAM178B, FAM187A, FAM20A, FAM222A, FAM234A, FAM43B, FAM53A, FAP, FAR1, FARP1, FAS, FAXDC2, FBXO31, FCGR2A, FCGR2B, FCHO1, FCN3, FCRL5, FECH, FERMT1, FERMT3, FEZ1, FEZF2, FGD6, FGF1, FGF17, FGF2, FGFR1, FGFR2, FHDC1, FHIT, FIGN, FKBP4, FLNA, FLNB, FLOT2, FLRT1, FMN2, FMNL2, FN3K, FNBP1, FNDC3B, FNTB, FOLH1, FOS, FOSL2, FOXJ1, FOXN2, FOXS1, FPR3, FRMD4B, FRMPD3, FRYL, FSCN1, FSIP2, FST, FSTL5, FUT8, FZD7, G0S2, GAB1, GAB2, GADD45A, GADD45B, GAL3ST1, GALNT6, GALNT7, GAMT, GAS2, GAS2L1, GAS7, GATB, GATM, GBP1, GBP2, GCLM, GCNA, GCNT1, GDPD5, GEM, GFAP, GFPT2, GIPC1, GIPR, GJA1, GJB1, GJB6, GJC2, GLDN, GLI1, GLI2, GLIPR2, GLIS3, GLRX, GLTP, GMNN, GMPR, GNA15, GNAI1, GNAZ, GNG12, GNG7, GOLGA7, GPC2, GPD1, GPM6B, GPNMB, GPR17, GPR27, GPR37, GPR6, GPR62, GPR65, GPRC5A, GPSM2, GPX3, GRAMD1B, GREB1L, GREM1, GRID1, GRM3, GXYLT2, H2BC15, HAMP, HAP1, HBS1L, HCN2, HDAC10, HDAC11, HDC, HEBP2, HECW2, HEG1, HEPACAM, HEPN1, HES1, HES5, HES6, HGF, HHATL, HHIP, HILPDA, HINT3, HIP1, HIP1R, HIPK2, HK1, HLA-B, HLA-DQA1, HLA-DQB1, HLA-DRB1, HLA-DRB5, HMCN1, HMOX1, HMSD, HNRNPDL, HOXD1, HPDL, HPN, HPS3, HR, HRH1, HRH2, HRH3, HS3ST2, HS3ST3B1, HS3ST5, HSD17B3, HSD17B6, HSD3B7, HSH2D, HSP90AA1, HSP90AB1, HSPA2, HSPA4L, HSPA6, HSPB1, HSPB8, HSPD1, HSPE1, HSPH1, HTRA1, HVCN1, HYCC1, IBTK, ICAM1, ICOSLG, ID3, IER5, IER5L, IFI30, IFIT2, IFNGR2, IFT80, IGFBP6, IGIP, IGLL5, IGSF11, IGSF8, IL10RA, IL1R1, IL20RB, IL7R, INF2, INHBB, INPP1, INPP5A, INSYN2B, INTS13, IPO13, IQGAP3, IRF4, IRS1, IRS2, IRX2, IRX3, ITGA2, ITGB4, ITGB5, ITPKC, ITSN1, IWS1, JADE1, JADE3, JAK3, JAKMIP3, JAM3, JCHAIN, JDP2, JHY, JMJD6, JPH1, JPT2, KANK4, KCNA6, KCND3, KCNE4, KCNH8, KCNIP3, KCNJ10, KCNK10, KCNMA1, KCNQ4, KCTD8, KEL, KIAA1671, KIAA1755, KIF13A, KIF13B, KIF2A, KIF5B, KIF5C, KIF6, KIF7, KIRREL2, KISS1, KITLG, KLF4, KLF6, KLHL32, KLHL4, KLHL6, KLK6, KLRC3, KREMEN1, KRT19, KRT5, KRT8, LACC1, LAMA2, LAMC2, LAMP2, LAMP3, LANCL1, LARP6, LAYN, LDB3, LDLRAD4, LEFTY2, LGALS3, LGI1, LGI3, LGI4, LGR5, LGR6, LHB, LHFPL3, LHPP, LHX2, LILRA6, LILRB3, LIMA1, LIMCH1, LIN7A, LINGO1, LIPA, LIPE, LIX1, LLGL1, LMAN2L, LMF1, LMTK1, LPAR1, LPAR2, LPCAT1, LRIF1, LRP2, LRRC2, LRRC3B, LRRC55, LRRC63, LRRC8A, LRRC8B, LRRC8D, LRRCC1, LRRD1, LSMEM1, LSP1, LTF, LUC7L2, LURAP1, LY6H, LY96, LYRM7, MAFB, MAFF, MAFG, MAG, MAGEC3, MAL, MAML2, MAN1A1, MAN1C1, MAN2A1, MAN2A2, MANF, MAOA, MAOB, MAP3K20, MAP3K5, MAP4, MAP4K4, MAP4K5, MAP6D1, MAP7, MAP7D1, MAPK4, MAPK8IP1, MARCHF1, MARCHF3, MARCKSL1, MASP1, MAST1, MAST4, MATN1, MBOAT1, MBOAT7, MBP, MCAM, MCL1, MCOLN3, MEGF10, MEGF11, MEIS1, MERTK, METRNL, METTL8, MFHAS1, MFSD6, MGAT5, MGST1, MICALL1, MIGA1, MINDY1, MISP, MKI67, MKNK2, MMD2, MMP14, MOCS1, MOSPD2, MPC1, MPP2, MPV17L, MR1, MRAS, MROH6, MRPS6, MS4A14, MS4A4A, MS4A6A, MS4A7, MSLN, MSR1, MT1F, MT1G, MT1X, MTHFD2, MTMR10, MTMR2, MTMR7, MTSS1, MTUS1, MUC1, MUC4, MVB12B, MVK, MYBL1, MYBPC1, MYCN, MYH14, MYH15, MYH7B, MYLK2, MYO18A, MYO1D, MYO1E, MYO3B, MYO5C, MYO6, MYO7A, MYRF, MZB1, NAB2, NABP1, NACAD, NANOS1, NAPEPLD, NASP, NAV1, NAV2, NAV3, NBPF1, NCAM1, NDRG1, NDST1, NEBL, NECAB1, NECTIN1, NEDD4L, NEFM, NEK3, NEK6, NENF, NEU4, NEUROD2, NFAM1, NFE2L1, NFIL3, NFIX, NFKB2, NHLH1, NHSL1, NHSL3, NINJ2, NIPA1, NIPAL3, NIPAL4, NKAIN1, NKAIN2, NKD1, NKX2-2, NKX6-2, NLGN3, NLK, NNMT, NOD1, NOL4L, NOS1, NOS1AP, NOS2, NPAS2, NPC1, NPC1L1, NPL, NPM2, NQO1, NR1D1, NR2F1, NRBP2, NREP, NRIP2, NT5DC1, NTM, NTNG2, NTRK3, NUMBL, NUPR1, NUTM2D, NXPE3, NYAP1, OLIG1, OLIG2, OMG, OPALIN, OSBPL11, OSBPL1A, OSTN, OTUD7A, OXTR, P2RX7, P4HA1, P4HA2, PAAF1, PACC1, PACS2, PADI2, PAIP2B, PALLD, PALM, PALM3, PALS2, PANX2, PAPLN, PAPPA, PAPSS1, PAQR4, PAQR6, PAQR8, PARD3, PARVG, PBXIP1, PCBP4, PCDH9, PCSK5, PCSK6, PCYT1B, PDE11A, PDE1C, PDE3B, PDE4D, PDE6B, PDE8A, PDGFRA, PDGFRL, PDHB, PDIA2, PDK3, PDLIM4, PDXK, PEA15, PER3, PEX5L, PFKFB3, PFKP, PGAM2, PGD, PGGHG, PGM2L1, PHACTR3, PHEX, PHKA1, PHLDB1, PHLPP1, PI15, PI16, PIEZO2, PIGH, PIK3C2B, PIM1, PIM2, PIP4K2A, PIPOX, PITPNC1, PITPNM2, PITX1, PKD1L2, PKDCC, PKMYT1, PKP4, PLA2G4C, PLAAT3, PLAUR, PLCD1, PLCH2, PLCL1, PLCXD3, PLD1, PLEC, PLEKHB1, PLEKHF2, PLEKHG3, PLEKHG4, PLEKHH1, PLEKHO1, PLIN2, PLIN3, PLLP, PLP1, PLP2, PLPP2, PLPPR1, PLPPR3, PLSCR1, PLSCR4, PLVAP, PLXNB3, PMEL, PMP22, PNLDC1, PNMT, POC5, POLR2A, POLR3G, POMGNT1, POU3F3, PPARG, PPFIBP2, PPID, PPM1H, PPM1K, PPP1CA, PPP1R14A, PPP1R15A, PPP1R16B, PPP1R36, PPP1R3B, PPP2R2C, PPP2R3A, PRDM16, PRDM8, PRICKLE2, PRIMA1, PRKAG2, PRKCQ, PRKG1, PRODH, PROX1, PRR18, PRR4, PRR5, PRR5L, PRRG1, PRRG4, PRRX1, PRSS35, PSEN1, PSPN, PSRC1, PTCHD1, PTCHD4, PTP4A2, PTPDC1, PTPN11, PTPN22, PTPN9, PTPRD, PTPRH, PTPRK, PTTG1, PVRIG, PXDC1, PXK, PYGL, PYGM, QKI, R3HCC1, RAB11FIP4, RAB20, RAB27A, RAB33A, RAB39A, RAB40B, RAB42, RAB6C, RABEP1, RAI14, RALGPS1, RAP1GDS1, RAPGEF5, RAPGEF6, RARRES1, RASAL1, RASD1, RASGEF1C, RASGRF1, RASGRF2, RASGRP3, RASL12, RASSF2, RASSF6, RAX, RBBP9, RBFOX3, RBM47, RBMXL1, RBP1, RBP7, RBPMS, RCAN1, RCC1, RCN1, REEP3, REPS2, RFFL, RFTN1, RFX4, RGMA, RGR, RGS1, RGS2, RGS20, RGS4, RGS5, RHBDL2, RHCG, RHOG, RHOU, RHPN2, RIMKLA, RNASE1, RNASE4, RNASE6, RND3, RNF125, RNF13, RNF141, RNF144A, RNF19A, RNF214, RNF220, ROGDI, RPS6KL1, RSPO3, RSRP1, RTKN, RUBCNL, RUFY2, RUNX1, RUNX3, S100A1, S100A10, S100A6, S100B, S1PR5, SALL1, SAMD12, SAMTOR, SAPCD2, SAT1, SAXO5, SC5D, SCARA3, SCARB2, SCCPDH, SCD, SCHIP1, SCIN, SCML2, SCRN3, SDC1, SDC2, SDF2L1, SEC14L5, SECISBP2L, SECTM1, SEL1L3, SELENOP, SELL, SEMA3C, SEMA4B, SEMA4D, SEMA6A, SEMA6D, SEMA7A, SEPTIN10, SEPTIN4, SEPTIN7, SEPTIN8, SERINC5, SERPINA3, SERPINA5, SERPING1, SERPINH1, SERPINI1, SESN2, SESTD1, SETD9, SFRP1, SFTPB, SGCD, SGK2, SGK3, SGMS2, SH2D3A, SH2D6, SH2D7, SH3BP2, SH3BP5, SH3D19, SH3GL3, SH3PXD2A, SH3TC2, SHC1, SHC4, SHISA2, SHMT1, SHOX2, SHROOM2, SHROOM4, SHTN1, SIPA1L2, SIRT2, SIX2, SIX4, SIX5, SKA2, SLAIN1, SLAMF7, SLAMF8, SLC11A1, SLC12A2, SLC14A1, SLC16A10, SLC16A3, SLC16A8, SLC17A7, SLC1A5, SLC22A15, SLC24A2, SLC25A13, SLC25A43, SLC25A48, SLC26A9, SLC31A2, SLC35B2, SLC35B3, SLC35E3, SLC35G2, SLC38A12, SLC38A3, SLC38A5, SLC39A12, SLC39A14, SLC3A2, SLC40A1, SLC44A1, SLC45A3, SLC45A4, SLC47A2, SLC48A1, SLC4A8, SLC4A9, SLC5A11, SLC5A3, SLC5A7, SLC6A1, SLC6A9, SLC7A2, SLC7A5, SLC7A7, SLCO1A2, SLCO2A1, SLPI, SMIM10L2A, SMIM5, SMOC1, SMS, SNORC, SNPH, SNTA1, SNTB2, SNX10, SNX22, SNX24, SNX29, SNX30, SNX6, SORBS1, SORCS2, SORT1, SOS2, SOWAHA, SOX10, SOX13, SOX18, SOX8, SPACDR, SPAG4, SPAG9, SPAST, SPATA18, SPECC1, SPEG, SPINDOC, SPINT1, SPNS2, SPOCK2, SPOCK3, SPR, SPSB4, SPTLC2, SQLE, SRD5A3, SREBF1, SRPK3, SRPX2, SRRM3, SRXN1, ST14, ST18, ST3GAL1, ST3GAL4, ST6GALNAC3, ST6GALNAC6, ST8SIA1, STAG3, STAMBP, STAT6, STC1, STEAP1B, STEAP3, STIM1, STIP1, STK17A, STK36, STK39, STK40, STMN1, STMN4, STOM, STON1, STON1-GTF2A1L, STON2, STOX2, STRN, STXBP6, SUSD2, SV2C, SVEP1, SVIP, SYBU, SYCP3, SYNDIG1, SYNJ2, SYPL1, SYT17, SYT9, SYTL1, SYTL3, SYTL4, TAB2, TAC1, TAC3, TACSTD2, TAFA4, TARS3, TASL, TBC1D12, TBC1D8B, TCAF2, TCAP, TCEAL7, TCEANC2, TCFL5, TCTN1, TEKT1, TENM4, TENT4B, TENT5A, TENT5C, TESK2, TF, TFCP2L1, TFE3, TGFA, TGFB2, TGFBI, TGFBR3, TGFBR3L, TGIF1, THBS2, THRB, TIFA, TIMP1, TJAP1, TJP1, TKT, TLE3, TM7SF2, TMC6, TMC7, TMCC2, TMCC3, TMEFF1, TMEFF2, TMEM125, TMEM139, TMEM144, TMEM151A, TMEM164, TMEM165, TMEM176A, TMEM176B, TMEM178A, TMEM179, TMEM221, TMEM229A, TMEM233, TMEM273, TMEM278, TMEM51, TMEM53, TMEM63A, TMIE, TMTC2, TMTC4, TNFRSF11B, TNFRSF1A, TNFRSF21, TNFRSF25, TNFSF12-TNFSF13, TNFSF13, TNFSF14, TNR, TOX3, TP53INP2, TP53TG5, TPD52L1, TPPP, TPPP3, TPST1, TRAFD1, TRAM1L1, TREH, TRIB3, TRIM2, TRIM35, TRIM45, TRIM59, TRIM62, TRPM6, TRPV5, TRPV6, TSC22D1, TSEN15, TSHZ2, TSPAN15, TSPAN5, TSPAN8, TSR2, TTC39A, TTLL11, TTLL7, TTYH2, TUBB2B, TUBB4A, TULP4, TWIST2, TXNRD1, TYMP, TYMS, TYRP1, UACA, UBC, UBE2B, UBQLNL, UGCG, UGT8, ULK2, UMODL1, UNC119, UNC5C, UNG, USH1C, USP12, USP31, USP32, USP54, UST, UVRAG, VASN, VDR, VIM, VLDLR, VPS4B, VRK2, VSIR, VSTM2B, VSTM4, VWA1, VWA3B, VXN, WASF1, WEE1, WIPF3, WLS, WNK1, WNT11, WSB1, WSCD1, XBP1, XKRX, XYLT1, YAP1, YBX3, YWHAQ, ZBTB16, ZC3H12A, ZC3HAV1, ZCCHC24, ZDHHC14, ZDHHC20, ZDHHC9, ZEB2, ZFAND2A, ZFP36, ZFP91, ZFYVE16, ZFYVE28, ZIC2, ZKSCAN1, ZNF189, ZNF217, ZNF33A, ZNF365, ZNF469, ZNF516, ZNF536, ZNF547, ZNF608, ZNF664, ZNF703, ZNF713, ZNRF3, ZSCAN31

Column: pnas.1821306116.sd01.xlsx-MS_DE_genes-Gene
Genes (1591): AADAT, ABCA2, ABCB6, ABCC1, ABCC3, ABCC6, ABHD17B, ABHD3, ABHD4, ABHD6, ABHD8, ABLIM1, ABTB2, ACER3, ACP7, ACTN1, ACTN2, ACTRT3, ACY3, ADA, ADAM8, ADAMTS12, ADAMTS14, ADAMTS2, ADAMTS4, ADAMTSL4, ADAP1, ADARB2, ADCK1, ADCY10, ADCY2, ADGRE5, ADH1B, ADO, ADORA1, ADRB1, AEBP1, AFMID, AGAP1, AGFG2, AGPAT2, AGPAT4, AGPS, AGTPBP1, AHCYL1, AHDC1, AHNAK, AHNAK2, AHSA1, AIF1L, AJAP1, AK4, AK5, AKAP12, AKAP13, AKAP19, AKR1C1, AKR1C3, ALCAM, ALDH1A2, ALDH1A3, ALDH1L1, ALPK1, AMER2, AMIGO2, AMOTL2, AMZ1, ANGPTL2, ANK3, ANKRD13A, ANKRD18A, ANKRD37, ANKRD40, ANKRD65, ANKS1B, ANKS6, ANLN, ANO4, ANO6, ANO9, ANXA1, ANXA11, ANXA13, ANXA2, ANXA9, AOX1, APBA2, APBB1, APBB2, APLNR, APLP1, APOC1, APOL4, APOL6, AQP6, AR, ARHGAP22, ARHGAP33, ARHGAP39, ARHGEF10L, ARHGEF16, ARHGEF26, ARHGEF37, ARLN, ARMC12, ARSI, ARSJ, ASB1, ASCL1, ASCL2, ASGR1, ASIC1, ASPA, ASPHD1, ATF3, ATG3, ATG4C, ATOH8, ATP10B, ATP11A, ATP1B2, ATP8A1, ATXN1L, AZIN2, B3GAT1, BACE1, BAG3, BBOX1, BCAN, BCAR3, BCAS1, BCHE, BCL6, BMAL1, BMF, BMP2K, BMP7, BNC2, BOC, BST2, BTBD16, BTBD19, C10orf105, C10orf90, C11orf24, C12orf76, C17orf107, C18orf54, C19orf47, C1QA, C1R, C1RL, C1S, C21orf91, C22orf23, C2CD4A, C2CD4D, C3, C4A, C4orf50, C5AR1, C6, C7, C8orf44-SGK3, CA12, CA14, CA2, CA4, CAB39L, CABLES1, CACHD1, CACYBP, CADM2, CADM4, CALHM6, CAMK2D, CAPN13, CAPN3, CAPN9, CAPS, CARF, CARMIL1, CARMIL2, CARNS1, CASP1, CASP4, CASP7, CASZ1, CBARP, CBR1, CCDC102B, CCDC122, CCDC13, CCDC150, CCDC152, CCDC28A, CCDC34, CCDC6, CCDC81, CCDC85A, CCNB3, CCND1, CCNE2, CCNO, CD163, CD163L1, CD248, CD300LF, CD44, CD59, CD68, CD7, CD79A, CD82, CDC42BPA, CDC42EP1, CDC42EP2, CDC42EP4, CDCP1, CDH1, CDH19, CDK18, CDK19, CDK6, CDKN1A, CDKN1C, CDKN2A, CDKN2B, CDR2L, CEBPB, CEBPD, CEBPG, CEL, CELF2, CELF4, CELSR2, CENPB, CEP170, CEP192, CEP72, CERCAM, CERS6, CFAP299, CFD, CFI, CFL2, CFTR, CGAS, CGNL1, CHAC1, CHADL, CHD1L, CHI3L1, CHI3L2, CHMP2B, CHN2, CHORDC1, CHP2, CHPF2, CHPT1, CHRNA4, CHST15, CHURC1-FNTB, CIMAP1B, CIMAP3, CIRBP, CISH, CITED1, CKMT2, CKS2, CLASP2, CLCF1, CLCN4, CLDN11, CLDN12, CLDN7, CLDND1, CLEC5A, CLEC9A, CLIC2, CLMN, CLN8, CLU, CMTM5, CNDP1, CNKSR2, CNMD, CNN3, CNP, CNTFR, CNTN2, CNTNAP2, CNTNAP4, COBL, COL16A1, COL1A2, COL20A1, COL24A1, COL4A1, COL4A5, COL8A1, COL8A2, COL9A1, COL9A2, COL9A3, CORIN, CORO2B, CORO7, COX19, COX4I2, CP, CPA2, CPNE2, CPNE7, CPOX, CPPED1, CPS1, CREB5, CRELD1, CRYBG3, CSDC2, CSPG5, CTNNA3, CTSB, CTSC, CTSD, CTSS, CTSV, CTSZ, CTTNBP2, CUEDC1, CXADR, CXCL14, CXCR4, CYB5R2, CYP1B1, CYP2J2, CYP4B1, CYP51A1, CYP7B1, CYTH1, DAAM1, DAAM2, DAB2, DACT3, DAPK2, DBN1, DBNDD2, DCAKD, DDHD2, DDIT4, DDIT4L, DEDD2, DENND11, DENND2B, DENND2D, DENND5A, DEPDC7, DEPTOR, DERL3, DES, DHCR24, DHCR7, DHFR, DHFR2, DHRS3, DIMT1, DIO2, DIP2B, DIPK1C, DIXDC1, DLG2, DLG4, DMBT1, DMRT2, DNAAF19, DNAH17, DNAJA1, DNAJB1, DNAJB4, DNAJB7, DNAJC6, DOCK1, DOCK10, DOCK3, DOCK5, DOCK7, DOHH, DOK2, DPYSL4, DPYSL5, DRC1, DSC2, DSCAML1, DSEL, DTNA, DTNB, DTX3L, DTX4, DUSP2, DUSP4, DYNC1LI2, DYSF, E2F1, EDIL3, EDN3, EEPD1, EFEMP1, EFHD1, EFNA1, EFS, EGF, EID3, ELAPOR2, ELK1, ELMO1, ELOVL1, ELOVL6, EMILIN1, EML1, EML2, EMP1, EMP3, ENOPH1, ENOSF1, ENPP2, ENPP4, ENPP6, ENTPD5, EPCAM, EPCIP, EPHB2, EPHB6, EPM2A, EPN2, EPS8L1, EPS8L2, ERBB3, ERLN, ERMN, ERMP1, ERN1, ETV4, ETV6, EVC2, EVI2A, EVI5L, EYA2, EYA4, F5, FA2H, FAAH, FAM107B, FAM124A, FAM131B, FAM131C, FAM13A, FAM13C, FAM153A, FAM171A1, FAM171A2, FAM177A1, FAM178B, FAM187A, FAM20A, FAM222A, FAM234A, FAM43B, FAM53A, FAP, FAR1, FARP1, FAS, FAXDC2, FBXO31, FCGR2A, FCGR2B, FCGR2C, FCHO1, FCN3, FCRL5, FECH, FERMT1, FERMT3, FEZ1, FEZF2, FGD6, FGF1, FGF17, FGF2, FGFR1, FGFR2, FHDC1, FHIT, FIGN, FKBP4, FLNA, FLNB, FLOT2, FLRT1, FMN2, FMNL2, FN3K, FNBP1, FNDC3B, FNTB, FOLH1, FOS, FOSL2, FOXJ1, FOXN2, FOXS1, FPR3, FRMD4B, FRMPD3, FRYL, FSCN1, FSIP2, FST, FSTL5, FUT8, FZD7, G0S2, GAB1, GAB2, GADD45A, GADD45B, GAL3ST1, GALNT6, GALNT7, GAMT, GAS2, GAS2L1, GAS7, GATB, GATM, GBP1, GBP2, GCLM, GCNA, GCNT1, GDPD5, GEM, GFAP, GFPT2, GIPC1, GIPR, GJA1, GJB1, GJB6, GJC2, GLDN, GLI1, GLI2, GLIPR2, GLIS3, GLRX, GLTP, GMNN, GMPR, GNA15, GNAI1, GNAZ, GNG12, GNG7, GOLGA7, GPC2, GPD1, GPM6B, GPNMB, GPR17, GPR27, GPR37, GPR6, GPR62, GPR65, GPRC5A, GPSM2, GPX3, GRAMD1B, GREB1L, GREM1, GRID1, GRM3, GXYLT2, H2BC15, HAMP, HAP1, HBS1L, HCN2, HDAC10, HDAC11, HDC, HEBP2, HECW2, HEG1, HEPACAM, HEPN1, HES1, HES5, HES6, HGF, HHATL, HHIP, HILPDA, HINT3, HIP1, HIP1R, HIPK2, HK1, HLA-B, HLA-C, HLA-DQA1, HLA-DQB1, HLA-DRB1, HLA-DRB5, HMCN1, HMOX1, HMSD, HNRNPDL, HOXD1, HPDL, HPN, HPS3, HR, HRH1, HRH2, HRH3, HS3ST2, HS3ST3B1, HS3ST5, HSD17B3, HSD17B6, HSD3B7, HSH2D, HSP90AA1, HSP90AB1, HSPA1B, HSPA2, HSPA4L, HSPA6, HSPB1, HSPB8, HSPD1, HSPE1, HSPH1, HTRA1, HVCN1, HYCC1, IBTK, ICAM1, ICOSLG, ID3, IER5, IER5L, IFI30, IFIT2, IFNGR2, IFT80, IGFBP6, IGIP, IGLL5, IGSF11, IGSF8, IL10RA, IL1R1, IL20RB, IL7R, INF2, INHBB, INPP1, INPP5A, INSYN2B, INTS13, IPO13, IQGAP3, IRF4, IRS1, IRS2, IRX2, IRX3, ITGA2, ITGB4, ITGB5, ITPKC, ITSN1, IWS1, JADE1, JADE3, JAK3, JAKMIP3, JAM3, JCHAIN, JDP2, JHY, JMJD6, JPH1, KANK4, KCNA6, KCND3, KCNE4, KCNH8, KCNIP3, KCNJ10, KCNK10, KCNMA1, KCNQ4, KCTD8, KEL, KIAA1671, KIAA1755, KIF13A, KIF13B, KIF2A, KIF5B, KIF5C, KIF6, KIF7, KIRREL2, KISS1, KITLG, KLF4, KLF6, KLHL32, KLHL4, KLHL6, KLK6, KLRC3, KREMEN1, KRT19, KRT5, KRT8, LACC1, LAMA2, LAMC2, LAMP2, LAMP3, LANCL1, LARP6, LAYN, LDB3, LDLRAD4, LEFTY2, LGALS3, LGI1, LGI3, LGI4, LGR5, LGR6, LHB, LHFPL3, LHPP, LHX2, LILRA6, LILRB3, LIMA1, LIMCH1, LIN7A, LINGO1, LIPA, LIPE, LIX1, LLGL1, LMAN2L, LMF1, LMTK1, LPAR1, LPAR2, LPCAT1, LRIF1, LRP2, LRRC2, LRRC3B, LRRC55, LRRC63, LRRC8A, LRRC8B, LRRC8D, LRRCC1, LRRD1, LSMEM1, LSP1, LTF, LUC7L2, LURAP1, LY6H, LY96, LYRM7, MAFB, MAFF, MAFG, MAG, MAGEC3, MAL, MAML2, MAN1A1, MAN1C1, MAN2A1, MAN2A2, MANF, MAOA, MAOB, MAP3K5, MAP4, MAP4K4, MAP4K5, MAP6D1, MAP7, MAP7D1, MAPK4, MAPK8IP1, MARCHF1, MARCHF3, MARCKSL1, MASP1, MAST1, MAST4, MATN1, MBOAT1, MBOAT7, MBP, MCAM, MCL1, MCOLN3, MEGF10, MEGF11, MEIS1, MERTK, METRNL, METTL8, MFHAS1, MFSD6, MGAT5, MGST1, MICALL1, MIGA1, MINDY1, MISP, MKI67, MKNK2, MMD2, MMP14, MOCS1, MOSPD2, MPC1, MPP2, MPV17L, MR1, MRAS, MROH6, MRPS6, MS4A14, MS4A4A, MS4A6A, MS4A7, MSANTD3-TMEFF1, MSLN, MSR1, MT1F, MT1G, MT1X, MTHFD2, MTMR10, MTMR2, MTMR7, MTSS1, MTUS1, MUC1, MUC4, MVB12B, MVK, MYBL1, MYBPC1, MYCN, MYH14, MYH15, MYH7B, MYLK2, MYO18A, MYO1D, MYO1E, MYO3B, MYO5C, MYO6, MYO7A, MYRF, MZB1, NAB2, NABP1, NACAD, NANOS1, NAPEPLD, NASP, NAV1, NAV2, NAV3, NBPF1, NCAM1, NDRG1, NDST1, NEBL, NECAB1, NECTIN1, NEDD4L, NEFM, NEK3, NEK6, NENF, NEU4, NEUROD2, NFAM1, NFE2L1, NFIL3, NFIX, NFKB2, NHLH1, NHSL1, NHSL3, NINJ2, NIPA1, NIPAL3, NIPAL4, NKAIN1, NKAIN2, NKD1, NKX2-2, NKX6-2, NLGN3, NLK, NNMT, NOD1, NOL4L, NOS1, NOS1AP, NOS2, NPAS2, NPC1, NPC1L1, NPL, NPM2, NQO1, NR1D1, NR2F1, NRBP2, NREP, NRIP2, NT5DC1, NTM, NTNG2, NTRK3, NUMBL, NUPR1, NUTM2D, NXPE3, NYAP1, OLIG1, OLIG2, OMG, OPALIN, OSBPL11, OSBPL1A, OSTN, OTUD7A, OXTR, P2RX7, P4HA1, P4HA2, PAAF1, PACC1, PACS2, PADI2, PAIP2B, PALLD, PALM, PALM2AKAP2, PALM3, PANX2, PAPLN, PAPPA, PAPSS1, PAQR4, PAQR6, PAQR8, PARD3, PARVG, PBXIP1, PCBP4, PCDH9, PCSK5, PCSK6, PCYT1B, PDE11A, PDE1C, PDE3B, PDE4D, PDE6B, PDE8A, PDGFRA, PDGFRL, PDHB, PDIA2, PDK3, PDLIM4, PDXK, PEA15, PER3, PEX5L, PFKFB3, PFKP, PGAM2, PGD, PGGHG, PGM2L1, PHACTR3, PHEX, PHKA1, PHLDB1, PHLPP1, PI15, PI16, PIEZO2, PIGH, PIK3C2B, PIM1, PIM2, PIP4K2A, PIPOX, PITPNC1, PITPNM2, PITX1, PKD1L2, PKDCC, PKMYT1, PKP4, PLA2G4C, PLAAT3, PLAUR, PLCD1, PLCH2, PLCL1, PLCXD3, PLD1, PLEC, PLEKHB1, PLEKHF2, PLEKHG3, PLEKHG4, PLEKHH1, PLEKHO1, PLIN2, PLIN3, PLLP, PLP1, PLP2, PLPP2, PLPPR1, PLPPR3, PLSCR1, PLSCR4, PLVAP, PLXNB3, PMEL, PMP22, PNLDC1, PNMT, POC5, POLR2A, POLR3G, POMGNT1, POU3F3, PPARG, PPFIBP2, PPID, PPM1H, PPM1K, PPP1CA, PPP1R14A, PPP1R15A, PPP1R16B, PPP1R36, PPP1R3B, PPP2R2C, PPP2R3A, PRDM16, PRDM8, PRICKLE2, PRIMA1, PRKAG2, PRKCQ, PRKG1, PRODH, PROX1, PRR18, PRR4, PRR5, PRR5L, PRRG1, PRRG4, PRRX1, PRSS35, PSEN1, PSPN, PSRC1, PTCHD1, PTCHD4, PTP4A2, PTPDC1, PTPN11, PTPN22, PTPN9, PTPRD, PTPRH, PTPRK, PTTG1, PVRIG, PXDC1, PXK, PYGL, PYGM, QKI, R3HCC1, RAB11FIP4, RAB20, RAB27A, RAB33A, RAB39A, RAB40B, RAB42, RAB6C, RABEP1, RAI14, RALGPS1, RAP1GDS1, RAPGEF5, RAPGEF6, RARRES1, RASAL1, RASD1, RASGEF1C, RASGRF1, RASGRF2, RASGRP3, RASL12, RASSF2, RASSF6, RAX, RBBP9, RBFOX3, RBM47, RBMXL1, RBP1, RBP7, RBPMS, RCAN1, RCC1, RCN1, REEP3, REPS2, RFFL, RFTN1, RFX4, RGMA, RGR, RGS1, RGS2, RGS20, RGS4, RGS5, RHBDL2, RHCG, RHOG, RHOU, RHPN2, RIMKLA, RNASE1, RNASE4, RNASE6, RND3, RNF125, RNF13, RNF141, RNF144A, RNF19A, RNF214, RNF220, ROGDI, RPS6KL1, RSPO3, RSRP1, RTKN, RUBCNL, RUFY2, RUNX1, RUNX3, S100A1, S100A10, S100A6, S100B, S1PR5, SALL1, SAMD12, SAMTOR, SAPCD2, SAT1, SAXO5, SC5D, SCARA3, SCARB2, SCCPDH, SCD, SCHIP1, SCIN, SCML2, SCRN3, SDC1, SDC2, SDF2L1, SEC14L5, SECISBP2L, SECTM1, SEL1L3, SELENOP, SELL, SEMA3C, SEMA4B, SEMA4D, SEMA6A, SEMA6D, SEMA7A, SEPTIN10, SEPTIN4, SEPTIN7, SEPTIN8, SERINC5, SERPINA3, SERPINA5, SERPING1, SERPINH1, SERPINI1, SESN2, SESTD1, SETD9, SFRP1, SFTPB, SGCD, SGK2, SGK3, SGMS2, SH2D3A, SH2D6, SH2D7, SH3BP2, SH3BP5, SH3D19, SH3GL3, SH3PXD2A, SH3TC2, SHC1, SHC4, SHISA2, SHMT1, SHOX2, SHROOM2, SHROOM4, SHTN1, SIPA1L2, SIRT2, SIX2, SIX4, SIX5, SKA2, SLAIN1, SLAMF7, SLAMF8, SLC11A1, SLC12A2, SLC14A1, SLC16A10, SLC16A3, SLC16A8, SLC17A7, SLC1A5, SLC22A15, SLC24A2, SLC25A13, SLC25A43, SLC25A48, SLC26A9, SLC31A2, SLC35B2, SLC35B3, SLC35E3, SLC35G2, SLC38A12, SLC38A3, SLC38A5, SLC39A12, SLC39A14, SLC3A2, SLC40A1, SLC44A1, SLC45A3, SLC45A4, SLC47A2, SLC48A1, SLC4A8, SLC4A9, SLC5A11, SLC5A3, SLC5A7, SLC6A1, SLC6A9, SLC7A2, SLC7A5, SLC7A7, SLCO1A2, SLCO2A1, SLPI, SMIM10L2A, SMIM5, SMOC1, SMS, SNORC, SNPH, SNTA1, SNTB2, SNX10, SNX22, SNX24, SNX29, SNX30, SNX6, SOD2, SORBS1, SORCS2, SORT1, SOS2, SOWAHA, SOX10, SOX13, SOX18, SOX8, SPACDR, SPAG4, SPAG9, SPAST, SPATA18, SPECC1, SPEG, SPINDOC, SPINT1, SPNS2, SPOCK2, SPOCK3, SPR, SPSB4, SPTLC2, SQLE, SRD5A3, SREBF1, SRPK3, SRPX2, SRRM3, SRXN1, ST14, ST18, ST3GAL1, ST3GAL4, ST6GALNAC3, ST6GALNAC6, ST8SIA1, STAG3, STAMBP, STAT6, STC1, STEAP1B, STEAP3, STIM1, STIP1, STK17A, STK36, STK39, STK40, STMN1, STMN4, STOM, STON1, STON1-GTF2A1L, STON2, STOX2, STRN, STXBP6, SUSD2, SV2C, SVEP1, SVIP, SYBU, SYCP3, SYNDIG1, SYNJ2, SYPL1, SYT17, SYT9, SYTL1, SYTL3, SYTL4, TAB2, TAC1, TAC3, TACSTD2, TAFA4, TARS3, TASL, TBC1D12, TBC1D8B, TCAF2, TCAP, TCEAL7, TCEANC2, TCFL5, TCTN1, TEKT1, TENM4, TENT4B, TENT5A, TENT5C, TESK2, TF, TFCP2L1, TFE3, TGFA, TGFB2, TGFBI, TGFBR3, TGFBR3L, TGIF1, THBS2, THRB, TIFA, TIMP1, TJAP1, TJP1, TKT, TLE3, TM7SF2, TMC6, TMC7, TMCC2, TMCC3, TMEFF1, TMEFF2, TMEM125, TMEM139, TMEM144, TMEM151A, TMEM164, TMEM165, TMEM176A, TMEM176B, TMEM178A, TMEM179, TMEM221, TMEM229A, TMEM233, TMEM273, TMEM278, TMEM51, TMEM53, TMEM63A, TMIE, TMTC2, TMTC4, TNFRSF11B, TNFRSF1A, TNFRSF21, TNFRSF25, TNFSF12-TNFSF13, TNFSF13, TNFSF14, TNR, TOX3, TP53INP2, TP53TG5, TPD52L1, TPPP, TPPP3, TPST1, TRAFD1, TRAM1L1, TREH, TRIB3, TRIM2, TRIM35, TRIM45, TRIM59, TRIM62, TRPM6, TRPV5, TRPV6, TSC22D1, TSEN15, TSHZ2, TSPAN15, TSPAN5, TSPAN8, TSR2, TTC39A, TTLL11, TTLL7, TTYH2, TUBB2B, TUBB4A, TULP4, TWIST2, TXNRD1, TYMP, TYMS, TYRP1, UACA, UBC, UBE2B, UBQLNL, UGCG, UGT8, ULK2, UMODL1, UNC119, UNC5C, UNG, USH1C, USP12, USP31, USP32, USP54, UST, UVRAG, VASN, VDR, VIM, VLDLR, VPS4B, VRK2, VSIR, VSTM2B, VSTM4, VWA1, VWA3B, VXN, WASF1, WEE1, WIPF3, WLS, WNK1, WNT11, WSB1, WSCD1, XBP1, XKRX, XYLT1, YAP1, YBX3, YWHAQ, ZBTB16, ZC3H12A, ZC3HAV1, ZCCHC24, ZDHHC14, ZDHHC20, ZDHHC9, ZEB2, ZFAND2A, ZFP36, ZFP91, ZFYVE16, ZFYVE28, ZIC2, ZKSCAN1, ZNF189, ZNF217, ZNF33A, ZNF365, ZNF469, ZNF516, ZNF536, ZNF547, ZNF608, ZNF664, ZNF703, ZNF713, ZNRF3, ZSCAN31
